Source: Rummagene, which extracts columns of genes from supplementary tables. Genes are given as human symbols even where the study used another organism, and not in the table's order.

Genes (17): ALG8 CBR4 CCDC88C CENPE CHRNA7 ELOA2 GBE1 LRRTM1 NAV2 NLRP7 PDXDC1 STOX2 TBCD TMEM161A TRIM31 TTLL6 ZNF512B
Column: jjx157_suppl_supplemental_table_1.xlsx-Sheet1-Unnamed_6
Caption: of cellular functions including cell migration, metabolism, transcriptional activation, and the innate immune response [**Supplementary Table 1**]  Click here for additional data file

Paper: PMC6290881
